Paper: PMC9446546
Source: Rummagene, which extracts columns of genes from supplementary tables. Genes are given as human symbols even where the study used another organism, and not in the table's order.

Column: 12935_2022_2694_MOESM1_ESM.xlsx-Table_S1-List_of_132_identified_genes_with_high_heterogeneity_of_expression
Caption: considered for continuing analysis. Our results showed that under the threshold of FDR < 0.0**1**  Additional file 1: Table S1. List of 132 identified genes with high heterogeneity of expression
Genes (127): SLC35D3 KLK10 SELE COL11A1 MMP3 LEMD1 TMPRSS3 PLPP4 CXCL6 S100A2 LOXL1 ASB9 COL1A2 LY6E VSNL1 FAP SACS GPR143 FOXQ1 GZMB CD55 SLC38A5 PMEPA1 BLACAT1 SPARC BGN CEL KCNN4 CLDN1 CFI TCN1 TNFRSF11B PRRX1 CXCL3 TNFAIP6 SLCO1B3 HPDL FSCN1 EPHX4 CLDN2 REG3A MMP1 RASSF10 TREM1 AZGP1 DUSP4 LDHB VCAN CXCL10 MMP12 RNF43 APOLD1 CTHRC1 HSPA4L PSAT1 COL9A3 ZIC2 EDAR IFI6 CXCL1 LGR5 NMU PBK COL5A1 CLEC5A LOX SFRP4 COMP C2CD4A TPD52L1 CXCL8 RPL22L1 CXCL11 SHISA2 STXBP1 SFTA2 OLR1 SP5 CA9 KLK6 PITX2 SPP1 AGT COL5A2 MMP7 ODAM MMP9 ASCL2 SLC7A11 LAPTM4B TRIP6 ERP27 WNT5A LCN2 OLFML2B REG1A MMP10 S100A9 MME SLC6A20 KRT6B COL3A1 DPEP1 MFAP2 PLAU SERPINE1 SULF1 IGF2BP3 COL10A1 TNFSF4 THBS2 CHI3L1 S100P SERPINB5 CXCL5 IL6 CYP4X1 LGR6 HS6ST2 PHGDH DACH1 EDNRA APCDD1 CST1 CDH11 REG1B KRT23

Column: 12935_2022_2694_MOESM1_ESM.xlsx-Table_S1-Unnamed_1
Caption: considered for continuing analysis. Our results showed that under the threshold of FDR < 0.0**1**  Additional file 1: Table S1. List of 132 identified genes with high heterogeneity of expression
Genes (128): DACH1 MMP9 MME BLACAT1 MMP7 CXCL8 COL10A1 ZIC2 THBS2 MMP12 EDNRA TREM1 APCDD1 COL3A1 CLEC5A DUSP4 OLFML2B COMP IGF2BP3 TNFAIP6 VCAN KRT23 MMP10 LGR5 CD55 GZMB NMU S100A9 COL11A1 WNT5A HSPA4L RASSF10 APOLD1 SHISA2 ODAM SERPINE1 TMPRSS3 HS6ST2 LGR6 TNFSF4 GPR143 PMEPA1 CXCL1 SFRP4 KLK10 REG1A SLC6A20 SULF1 SACS SLC7A11 MMP1 C2CD4A ASCL2 CLDN1 PRRX1 EDAR ASB9 SP5 LOX PLAU TNFRSF11B RPL22L1 SERPINB5 ERP27 LDHB REG1B PBK STXBP1 PITX2 MFAP2 TPD52L1 COL9A3 CXCL6 LEMD1 REG3A MMP3 STYXL2 HPDL LAPTM4B CHI3L1 SLC38A5 CST1 PSAT1 FAP COL5A2 CTHRC1 BGN CYP4X1 CXCL3 SELE CFI IFI6 COL1A2 SLCO1B3 KRT6B CXCL5 TCN1 AZGP1 FOXQ1 VSNL1 S100A2 CEL TRIP6 LOXL1 KLK6 AGT PHGDH S100P RNF43 DPEP1 CA9 SPARC CXCL10 FSCN1 LY6E KCNN4 SLC35D3 SPP1 LCN2 PLPP4 SFTA2 IL6 COL5A1 OLR1 CDH11 CXCL11 CLDN2 EPHX4
